Paper: PMC7719172
Gene lists read by software from the paper's tables and supplementary files (Rummagene). Names were converted to human gene symbols, whatever the organism studied; row order is not kept.

Column: 41598_2020_Article_78191.nxml--Gene_name
Caption: thus halting ATP synthesis; (2) triggering the release of proteins that activate apoptosis, and (**3**)  Differentially expressed genes associated with mitochondrial-mediated apoptosis pathwaysND1ND3ND4NDUFAB1NDUFB9NDUFB11NDUFB10SDHD, SDH4CYCCYTBCOX2COX5BCOX4COX5ACOX6BCOX3VDAC1
Genes (15): COX5A, COX5B, COX6B1, CYCS, MT-CO2, MT-CO3, MT-CYB, MT-ND1, MT-ND3, MT-ND4, NDUFAB1, NDUFB10, NDUFB11, NDUFB9, VDAC1
